Paper: PMC5570637
Source: Rummagene, which extracts columns of genes from supplementary tables. Genes are given as human symbols even where the study used another organism, and not in the table's order.

Column: nihms868340.nxml--Gene_symbol
Caption: Disequilibrium Test, we identified four SNPs associated with PTB that were nominally significant (p<0.05) (**Table 3**)  Candidate gene associations for PTB and clinical subtypes89PON1KCNN3CRHR186COL4A333104F3
Genes (17): COL4A3 CR1 CRHR1 F2 F3 FN1 FSHR IGF1 IGF1R IL1B IL6R INF2 KCNN3 PGR PON1 TIMP2 TRAF2

Column: nihms868340.nxml--Informative_N
Genes (5): COL4A3 CRHR1 F3 KCNN3 PON1
